Paper: PMC4802397
Source: Rummagene, which extracts columns of genes from supplementary tables. Genes are given as human symbols even where the study used another organism, and not in the table's order.

Column: main.nxml--Gene
Caption: of PHK induce deficiency of the enzyme in the liver (GSD IXc) [70], [71] (**Table 3**)  Glycogen phosphorylase kinase (PHK) subunitsPHKA1PHKA2PHKBPHKG1PHKG2
Genes (5): PHKA1 PHKA2 PHKB PHKG1 PHKG2
